Source: Rummagene, which extracts columns of genes from supplementary tables. Genes are given as human symbols even where the study used another organism, and not in the table's order.

Genes (7): RPS17, RPS16, RPS18, RPS15, RPS20, RPS19, RPS13
Column: 253_2012_Article_4036.nxml--Sample_ID
Caption: Samples were collected in late August 2008, **1**  Sampling sites and sample descriptionS10S11S12S13S14S15S16S17S18S19S20

Paper: PMC3562551
